Source: Rummagene, which extracts columns of genes from supplementary tables. Genes are given as human symbols even where the study used another organism, and not in the table's order.

Genes (8): ADIPOQ, FTO, INSIG2, LEP, LEPR, MC4R, PCSK1, PPARG
Column: media-1.pdf-0-Gene

Paper: PMC11160847
